Source: Rummagene, which extracts columns of genes from supplementary tables. Genes are given as human symbols even where the study used another organism, and not in the table's order.

Genes (7): HTR2A, HTR1A, HTR2C, HTR1B, HTR3B, HTR3A, HTR6
Column: DataSheet_1.docx-0-Gene
Caption: Genetics and Biochemistry of the Mental Health Research Institute with “StepOnePlus” (Applied Biosystems) ( **Supplementary Table 1**)  Click here for additional data file

Paper: PMC6951408
